Paper: PMC9588003
Source: Rummagene, which extracts columns of genes from supplementary tables. Genes are given as human symbols even where the study used another organism, and not in the table's order.

Column: 41467_2022_33835_MOESM5_ESM.xlsx-Fig_3E-Unnamed_7
Genes (15): ACKR2 USE1 C5 DIO2 C12orf57 CENPX C3 UBA7 C7 C6 DIO3 C4A C2 MAB21L3 C9

Column: 41467_2022_33835_MOESM5_ESM.xlsx-Fig_4A-Unnamed_3; 41467_2022_33835_MOESM5_ESM.xlsx-Fig_4A-Unnamed_9
Genes (15): CENPX C9 C2 C6 ACKR2 DIO2 DIO3 SUPT20H USE1 C7 C4A C3 MAB21L3 UBA7 C12orf57
